Gene lists read by software from the paper's tables and supplementary files (Rummagene). Names were converted to human gene symbols, whatever the organism studied; row order is not kept.

Genes (51): ABCA1, ACAP3, AKR1C3, ARRB1, ARRDC3, ATP6AP1, ATXN1, BHLHE41, BMP1, BTN3A3, CD74, CLK4, COL6A1, CTSD, DDR1, DENND11, DSC2, ERAP2, G6PD, GABARAPL1, GBP2, GPRC5C, GRN, HBP1, IRF1, KCNN4, KDM6B, KLHDC8B, LRP1, MB, MYO18A, NR4A2, NRP1, OAS1, PIK3C2B, PLAAT4, PSAP, S100A6, SCARB2, SELENOM, SMPD1, SOX4, ST3GAL5, TAPBP, TMEM87B, TNFSF10, TP53INP1, TSC22D1, TSC22D4, ZCCHC24, ZFAND5
Column: 41467_2022_34559_MOESM3_ESM.xlsx-Figure_4-Unnamed_20

Paper: PMC9643419 (part 4 of 4)
